Paper: PMC5031911
Gene lists read by software from the paper's tables and supplementary files (Rummagene). Names were converted to human gene symbols, whatever the organism studied; row order is not kept.

Column: CIN2016-7657054.nxml--Fault_ID
Caption: is the same fault option as in [9]. These fault classes are shown in **Table 6**  Fault classes of the leapfrog filter for the multifaultsF1F2F3F4F5F6F7F8F9F10
Genes (8): ATP5PF, F10, F2, F3, F5, F7, F8, F9

Column: CIN2016-7657054.nxml--Fault_number
Caption: is the same fault option as in [9]. These fault classes are shown in **Table 6**  Fault classes of the leapfrog filter for the multifaultsF1F2F3F4F5F6F7F8F9F10
Genes (10): ATP5PF, F10, F11, F12, F2, F3, F5, F7, F8, F9
